Gene lists read by software from the paper's tables and supplementary files (Rummagene). Names were converted to human gene symbols, whatever the organism studied; row order is not kept.

Genes (7): NPPA, GATA4, SP1, GAPDH, NPPB, ATG5, ATG7
Column: 7809485.f1.docx-1-Gen-Name
Caption: Table S1 shows the information of reagents used in the experiment. Table S2 shows the gene primer sequences of zebrafish used for RT-PCR. Figure legends describe and explain supplementary Figures 1-8. In Methods: (1) How to establish a myocardial ischemia-reperfusion model in rats through surgery was introduced in detail. (2) Feeding and grouping of rats. (3) How to induce cardiac injury of zebrafish through hypoxia-reoxygenation and isoproterenol. (4) How to detect the cardiac function of zebrafish, including heart rate, cardiac volume, ejection fraction, cardiac output, and fractional area change. (5) Culture of cardiac myocytes. (6) RT-PCR detection of gene expression level in zebrafish, reagents, and corresponding article number. (7) Western blot was used to detect the protein expression level and specific operation steps in rat myocardial tissue. (8) The expression of LC-3 and Beclin1 proteins in rat myocardium was detected by immunofluorescence, and the specific procedures were followed. (9) Transmission electron microscopy (TEM) was used to observe the ultrastructure of rat myocardial tissue and the specific experimental methods  Click here for additional data file

Paper: PMC9259341
